Gene lists read by software from the paper's tables and supplementary files (Rummagene). Names were converted to human gene symbols, whatever the organism studied; row order is not kept.

Genes (48): ADAR, ALDH1L1, ANXA1, AQP3, BST2, CALU, CBX3, CD24, COL1A2, COL3A1, EXT1, FHL1, FN1, GPD1L, HLA-G, HPRT1, HSP90B1, IFI27, IFI30, ISG15, ITGB1, KRT4, LAMP3, LDB3, LPIN1, LUM, MAL, MMP1, NCBP2, PLAU, PLOD2, PPIB, PPP1R3C, PRKDC, PSMB2, PSMB9, PTPRK, RFC4, SMC4, STAT1, TACSTD2, TFRC, TGFBI, TK1, TMOD1, TMSB10, TPM1, UBE2L6
Column: oncotarget-07-14537-s002.xls-Venn_analysis-online-Supplementary_Table_S1_Differentially_expressed_genes_in_HNSCCs_distributed_within_four_GEO_datasets
Caption: genes (≥ 2 fold) in those data sets with a FDR value < 0.05 (**Supplementary Table S1**)

Paper: PMC4924734
